Paper: PMC11484048
Gene lists read by software from the paper's tables and supplementary files (Rummagene). Names were converted to human gene symbols, whatever the organism studied; row order is not kept.

Column: giae061.nxml-Table_4-Gene_name
Genes (12): DGAT1, DSCAM, HTR2A, LIN28B, MKRN3, NDN, NNAT, PPP1R9A, RTL1, SLC67A1, TFPI2, ZC3H12C

Column: giae061.nxml-Table_5-Gene_name
Genes (10): DGAT1, DSCAM, HTR2A, LIN28B, MKRN3, NDN, NNAT, PPP1R9A, SLC67A1, ZC3H12C

Column: giae061_giga-d-23-00314_revision_1.pdf-10-Gene_name; giae061_giga-d-23-00314_revision_2.pdf-10-Gene_name; giae061_giga-d-23-00314_revision_3.pdf-9-Gene_name
Genes (6): DGAT1, DSCAM, HTR2A, LIN28B, NNAT, RTL1

Column: giae061_giga-d-23-00314_revision_1.pdf-12-Gene_name; giae061_giga-d-23-00314_revision_2.pdf-12-Gene_name; giae061_giga-d-23-00314_revision_3.pdf-11-Gene_name
Genes (9): DGAT1, DSCAM, HTR2A, LIN28B, MKRN3, NDN, NNAT, PPP1R9A, ZC3H12C
